Source: Rummagene, which extracts columns of genes from supplementary tables. Genes are given as human symbols even where the study used another organism, and not in the table's order.

Genes (179): ABCB9, ABHD5, ACTN3, AHR, AKR1C1, ALCAM, AMY2B, ANKRD36C, ANXA11, APP, ARFRP1, ARPC5, ASF1B, B2M, BAMBI, BAP1, BCL2L11, BCL7C, BDKRB2, BUB1B, C19orf25, C1D, CALM1, CAPRIN1, CASP4, CCAR1, CCDC138, CCND3, CDH1, CENPE, CEP57, CEP76, CFAP97, CLN6, CNOT2, CNPY2, COMMD1, CSGALNACT2, CTSC, CUL4A, CUL5, CYBA, DDT, DEPDC1, DGCR6, DMXL1, ECHDC2, ECHS1, EFNA5, EIF3A, EIF3CL, EIF4A1, EIF4A3, ENO1, ESAM, ESRP1, FARP1, FMC1-LUC7L2, GEMIN7, GNPAT, GOT2, H1-0, HACD3, HES4, HIPK3, HNRNPH3, HTT, ITGB1, KDM5C, KRT6C, KRT7, LAMB3, LDLRAD3, LGALS3, LIG1, LMNA, LMO7, LRBA, LRIF1, LTAP1, MALT1, MGST1, MME, MOCOS, MRE11, MRPL37, MTUS1, MYH9, NCOA6, NEBL, NIPA2, NPIPB5, NUTF2, P2RX4, PADI1, PANK2, PCYT2, PDHX, PFDN5, PHACTR4, PICALM, PJVK, PNKP, POM121, PPP1R7, PPP2R3C, PRORP, PRPF31, PSMD1, PSMD12, PSMF1, PTCD3, PTPMT1, RAB3GAP1, RABGEF1, RET, RNF10, RNF34, RPL35A, RPLP1, RPS11, RPS17, RSRC1, SCNN1A, SERPINB8, SH3GL1, SIL1, SKP1, SLC25A14, SLC25A52, SNRNP40, SON, SORBS1, SPAG17, SSU72, ST6GALNAC1, STAU1, STRAP, SVIL, TBC1D14, TECPR1, TES, TJP1, TMED9, TMEM123, TMEM131, TMEM167A, TMEM179B, TMEM256, TMEM45B, TOP2B, TRA2B, TRIM43B, UBA52, UBC, UBE2D3, UBE2G2, UBE2Q2, UVRAG, WAC, WASHC5, XAGE1B, YRDC, ZFAND4, ZHX1-C8orf76, ZKSCAN5, ZNF165, ZNF184, ZNF222, ZNF334, ZNF354C, ZNF445, ZNF479, ZNF514, ZNF621, ZNF623, ZNF841, ZSCAN12, ZSCAN22
Column: dsy038_supplementray_tables.xlsx-Supplementary_Table_S8-Unnamed_4
Caption: sequencing for approximately each six cell lines except for A549 by R9 flow cells (**Supplementary Table S1**)  Click here for additional data file

Genes (180): ABHD18, ACAP2, ACOT9, ACTN1, ADAM32, AFF4, AFG1L, AKR1C2, ANKRD10, ANKRD36, ANO7, ARID4A, ATAT1, ATF7IP, AZIN1, BCAR3, BCAT2, BCO2, BLTP3A, CAPZA1, CCDC47, CCDC57, CCDC6, CCNB1, CDC25C, CEP162, CEP170, CHMP2A, CLINT1, COPS6, CREB3L2, CRLS1, CSDE1, CYFIP1, DDB2, DDT, DDX1, DGCR6L, DHRS9, DNAJB1, DRC9, DTYMK, DYNC1I2, EED, EHBP1, EMB, ENOX2, FARSB, FBL, FBXL13, FUBP1, GCNT2, GGNBP2, GNRH1, GPN1, GRPEL1, GTF2IRD1, HDAC2, HDAC9, HNRNPH1, HTATSF1, IKBKB, IQGAP1, IRF2, KDM5D, KLHL36, KRTCAP2, L3MBTL3, LAMTOR4, LGALS3, LMBRD2, LMTK2, LRRC61, MACC1, MAD1L1, MATR3, MFSD8, MGAT4A, MGST2, MLPH, MRPS18B, MTMR2, MTRR, NCOA2, NCOA4, NDC80, NDUFB5, NNT, NOC2L, NOP53, NR2F2, NSMCE2, NUP42, OCIAD1, ORC5, OSBPL10, PAGE3, PCNT, POF1B, POMT1, POR, POU3F2, PPARGC1B, PQBP1, PRIM2, PRMT2, PROS1, PRSS3, PSMD14, PXDN, RACK1, RFC3, RFK, RNF212, RNF24, RNF4, RPL39, RPS18, RPS27A, RPS4X, RRP7A, SANBR, SERINC1, SERP1, SFMBT2, SHKBP1, SLC25A32, SLC25A51, SLC9A8, SLCO4A1, SLPI, SQSTM1, SRPX2, SSBP3, SSU72, STK17A, STK3, STK39, STRBP, SUCLG1, SVIL, TAF12, TARS1, TBC1D1, TCEAL8, TIA1, TLK1, TMED2, TMEM209, TNFRSF10B, TRAM1, TRIT1, TUBA4A, TXNDC11, UBAP2, UQCRQ, XIAP, XRCC4, YY1AP1, ZDHHC20, ZDHHC4, ZFYVE16, ZMYM4, ZNF114, ZNF12, ZNF141, ZNF157, ZNF235, ZNF3, ZNF333, ZNF34, ZNF41, ZNF479, ZNF484, ZNF678, ZNF680, ZNF716, ZNF81, ZNG1E, ZP3
Column: dsy038_supplementray_tables.xlsx-Supplementary_Table_S8-Unnamed_5
Caption: sequencing for approximately each six cell lines except for A549 by R9 flow cells (**Supplementary Table S1**)  Click here for additional data file

Genes (261): AAMDC, ACO2, ACP1, ACSL5, ACTB, ACTG1, ADGRF1, ADIRF, AK2, ALCAM, ALG8, AMZ2, APOBEC3B, APOBEC3C, ARL16, ARMC1, ASPH, ATP6V0E2, AURKA, BCCIP, BCL10, BNIP3, BSG, CALM1, CAPN1, CCDC86, CCL2, CCNB1, CD151, CD82, CEACAM6, CENPS-CORT, CHD4, CLCC1, CLDN4, CMAS, COASY, COMMD10, COMT, COQ5, COX6C, CPSF6, CREG1, CSNK2B, CST3, CTR9, CTSD, CTSH, CTSS, CYBA, CYSTM1, CZIB, DAD1, DAP, DAZAP2, DCAF13, DCXR, DDR1, DDX23, DDX41, DERL1, DHRS7, DNAJC9, DSG2, DYNC2I2, ECH1, EFCAB14, EIF3G, EPHX1, ERAL1, EREG, ERP29, ERRFI1, F3, FAF2, FAM120AOS, FBXO7, FLOT1, FLOT2, G3BP1, G6PC3, GAPDH, GDF15, GGCT, GLO1, GLRX3, GNAS, GOLM1, GPX4, GSTP1, HLA-B, HLA-E, HMGCL, HSD17B12, HSD17B4, HSPA8, HSPD1, ID3, IFI30, IFITM2, ILK, ITPA, JKAMP, KIFC1, KPNA2, KRT7, KRT8, LAPTM4B, LDHA, LGALS3, LRPAP1, LSM6, LSM8, LYRM4, MCM2, MCUB, MCUR1, MED4, METTL2B, MGAT1, MGMT, MLX, MMP7, MRFAP1, MRPL37, MRPL38, MRPL51, MRPL58, MRPS18B, MRPS33, MSMO1, MYEOV, NANS, NASP, NBN, NCBP2, NCEH1, NDFIP2, NDUFC2-KCTD14, NDUFS2, NDUFS4, NDUFS8, NEK2, NELFCD, NHERF1, NOL11, NOP10, NOP53, NOP56, NOPCHAP1, NQO2, NSFL1C, NSUN2, NTAQ1, OGFOD3, P4HB, PAFAH1B2, PARP1, PDLIM5, PES1, PFDN1, PGD, PLAU, PLIN3, PMF1, PMPCA, POLDIP2, POLE3, POLR1H, POLR2L, POR, PPP1R11, PRDX3, PRDX6, PRKAR1A, PRPSAP1, PSAP, PSMB2, PSMB3, PSMD13, PTBP1, PTMA, R3HDM4, RALY, RBBP4, RHOF, RNH1, RPN1, RPS16, RRP7A, S100A14, SAMM50, SCARB2, SCP2, SDAD1, SDC4, SDF4, SERP1, SERPINB6, SFTA2, SH3GLB1, SIVA1, SLBP, SLC12A2, SLC1A5, SLC30A9, SLC35B2, SMC2, SMYD2, SNX8, SOAT1, SPINT1, SQSTM1, SRP14, SRP68, SRRT, SRSF4, SSR1, ST14, STING1, STYXL1, SUPT4H1, TACC3, TAPBP, TARS1, TFG, TFPI2, TGFBI, TK1, TLCD1, TM4SF1, TMC6, TMEM192, TMEM70, TMEM9, TMPRSS4, TNIP2, TOR1A, TPI1, TPM3, TRIP6, TRMT10C, TSEN15, TSPAN3, TSPO, TTF2, TUBA1B, TUBB, TXN, UBAC2, UBE2D3, UBE2L3, UCHL1, VAPB, VAT1, VRK1, WDR1, YDJC, YWHAZ, ZFAND5, ZNF593
Column: dsy038_supplementray_tables.xlsx-Supplementary_Table_S9-Unnamed_2
Caption: sequencing for approximately each six cell lines except for A549 by R9 flow cells (**Supplementary Table S1**)  Click here for additional data file

Paper: PMC6379022
